Source: Rummagene, which extracts columns of genes from supplementary tables. Genes are given as human symbols even where the study used another organism, and not in the table's order.

Genes (6): IFNG, IL18, IL1B, IL23A, TGFB1, TGFB3
Column: 41467_2020_15695_MOESM4_ESM.xls-Suppl_8-Unnamed_1

Paper: PMC7184749
